Paper: PMC10873959
Source: Rummagene, which extracts columns of genes from supplementary tables. Genes are given as human symbols even where the study used another organism, and not in the table's order.

Column: 12864_2024_Article_10086.nxml-Table_1-Locus
Genes (5): ARPC4 DNAJC22 HELZ2 PLIN5 TRPV3
